Paper: PMC3310717
Source: Rummagene, which extracts columns of genes from supplementary tables. Genes are given as human symbols even where the study used another organism, and not in the table's order.

Column: 1479-5876-10-32-S6.XLSX-All_Genes-Gene_Symbol
Caption: YRI data, the 1043 genes resulted in 750 hits in the KEGG pathways across 1**6**  Additional file 6Table S3. Genes contained in candidate extended haplotypes. The genes listed in the table are contained in candidate extended haplotypes of either the CEU cohort and/or the YRI cohort, according to data compiled in the UCSC Genome Browser database. Some genes are listed multiple times due to differences in start position and/or description  Click here for file
Genes (1061): GPANK1 ESRP2 C1QTNF4 POFUT4 ANKRD45 MROH8 IPPK NHSL3 ADH7 SPAG6 NKAPL VPS52 RILPL2 STX1B GCNT4 OR4S1 GPHN GPBP1L1 CISH OR4X1 NLRC4 CTCF CRLF3 PRSS36 OR12D3 SNRNP200 CAMP LRRC37A CES4A MCM6 AGRP H2BC17 ATF1 XPNPEP3 SLC24A5 ACD GRIK5 HLA-E SERPINC1 NUP155 LDB1 OR5W2 ABHD14A ZMYND10 OR4C15 ABHD3 ARHGAP1 HINT1 FAHD2A PIK3IP1 TRRAP ZBTB37 DLGAP4 FRMD5 ZNF311 CYP3A43 DDX28 BAK1 MAP4 RBBP4 IFRD2 IARS1 SPPL2C ZNF394 OR4C6 DUS2 ATP2A2 CREB3L1 AIMP1 H2AC4 RPL27 VPS54 ADH6 NFKB2 DPEP3 KCTD7 OR8K3 CIAO1 TMEM39B POC5 MDK CSTPP1 TERB2 CDAN1 GRAMD2A IQCF1 CDC25A H3C10 PLA2G4F LY6G5C HYPK ZNF569 H4C5 VARS1 RIMOC1 TMEM87A DCAF1 KCNIP2 CFAP299 H4C4 SNAP23 H2BC15 HSD3B7 DHX30 ALG10B ZNF2 H1-1 PAX6 PISD MAP3K19 OR2J2 DPYD RNF185 ELOVL3 EIF6 CDK2AP1 UBXN4 CCDC63 ATXN2 MDH1 MCMDC2 CYP3A5 PSG7 ELL3 EDC4 CXCL17 NFATC3 MSL2 PLEK2 PSMB2 MYBL1 FNDC5 ZFYVE9 MRPS5 TMEM106A TXNDC12 NOL8 ERF EIF3I ZNF785 MYLK MRPS14 ECM2 SLC35G2 ATAD5 SLC25A17 ABCB9 PPP1R10 PDIA3 MFAP1 CYB561D2 SMURF1 OR8I2 H3C12 LRWD1 FGF8 ALKBH4 NCR3 PTPN11 DCUN1D4 H1-2 CFAP70 RPL6 ATP1A3 SKIC2 ACSL6 TUBGCP4 CUEDC2 HSD11B2 H3C2 NASP BSDC1 TRIM38 TFAP2E CEBPD DNAJA2 ADH1C C3orf18 ZNF668 GUSB MPIG6B PRR14L ZNF646 PPIP5K1 RAB3B MICU1 CYP21A2 PTPN22 BCL2L15 ADAP2 CEP250 COA3 MYEF2 YWHAH CUX2 DXO SLC12A1 AARSD1 NIPBL ZMYM1 APPBP2 HPS6 LY6G6F FAM216A MNMIP1 DPCD OR4A5 ABCC12 FBXW4 PSD STK3 DUOXA1 FAM167B SEMA4D CACNA2D2 DUSP7 OCIAD2 HSPA1B CTRL MAPKAPK3 OR4A16 HERC4 NSF DARS2 RNF19B E2F4 OR4P4 OR4A47 LIPE OR5M8 H1-4 YIPF4 CKMT1A ZNF106 POLR2J DARS1 CRHR1 H1-3 ZSCAN16 ZBTB9 KAT8 PIK3R3 KALRN H4C11 H4C1 TMEM62 H3C11 H2BC13 PRRC2A TGM5 LURAP1 GPX7 GPT2 SLC17A2 OR4B1 ZNF789 STAG1 PCBP4 H3C3 PALS1 PSG4 HEXA SYNC CES2 OAZ2 ADSL CA4 HAUS2 ZSCAN26 GANC HMGCR OR5L1 PRKDC VPS35 ARPC1B LTB KCNIP3 VCPIP1 LIMK2 NRG1 CEACAM8 FNIP1 ZNF793 TWF1 RAB5IF TMTC3 IFI35 TP53BP1 GOLGA6B ORC1 NR2E3 SORD SPI1 SBNO1 HIGD2B NEU1 MYL2 AGO3 AGAP5 BCAS3 OR5M9 POMK TCTN1 OR10C1 ZSCAN23 OR4C11 H3C4 H1-6 ANGEL2 ANAPC16 PITPNM2 DNAJB12 EPS15 ATAT1 OR5M3 CTF1 ZBTB8A H2AC14 LCT CLSPN ZSCAN29 CATSPER2 SPIDR GREB1L IMMP1L ZNF609 TEX264 MEGF8 FAM149B1 RNF11 FBRS CYP3A7 BICD2 ZNF25 SACK1F DNAJC24 TRADD KITLG TMEM234 SCAND1 ESCO1 UPK3BL1 BUD31 OR2H1 BCL7C PSMC3 NPRL2 OR5D13 ASTL ARPC3 AGO1 DGKZ ZNF408 OCIAD1 ADH1A CKAP5 USP32 MPHOSPH9 CARMIL2 EIF3J OR8H1 ZBTB12 RIPOR1 HEATR6 AOC3 OR11A1 VKORC1L1 ZRANB3 ARFGAP2 HSF4 RPS6KC1 POTEA CNNM4 DCDC1 PPIB IQCC PITX3 ZC3H11D SGSM3 DPEP2 PFDN6 SPATA18 NEK5 H4C6 UBR1 PPP1R42 HLA-DPA1 LRP10 MTCH2 NUDT13 ZBED8L OGN RLIG1 LCAT ATP7B DCLRE1B OR4S2 FBXL3 ZNF571 MAP7D1 HNRNPA1L2 CUTA ARFGEF1 CHCHD1 CCR5 MYCBP2 TMEM69 TRAFD1 GNL1 DDIT4 OSBPL9 PMPCB THSD1 GRAP2 WDR46 H2AC16 OIT3 DEPDC5 MEMO1 OR4C3 POLL OR4X2 SRCAP FKBPL SFPQ RAD54L ELMO3 RILPL1 TRIM27 ZKSCAN4 EPB41L1 DENR TEFM ZNF689 NAPEPLD GPR62 MRTFA UQCC1 WDR76 STH C2 SNX1 TMEM116 SFI1 IGK AP4B1 SNX22 C4B GARIN2 NPNT DUOXA2 SPG11 POLK SLC39A7 OR5I1 ANKRD30A MYO9A EIF2S1 PRSS53 ROPN1 OSR2 RPS18 TGIF2 SENP8 FOLH1 CLIC1 PCLAF EHMT2 FYCO1 ZSCAN31 MCM4 CES3 VPS37B CENPT SIAH1 TNXB OR5D14 MAPKAPK5 RPS19 PSKH1 LSM10 TSNAXIP1 PATZ1 ZNF655 HDIP1 PTPRJ SEPHS2 H3C7 PPRC1 OMD ZNF747 THAP1 PRR14 DMRTC2 ZNF527 TPST1 NDRG3 SERF2 OR4C12 IQCF2 ITGAL AAR2 HFE RUNDC1 GRM2 ACP2 CKS2 PSMB10 KCTD12 NEK3 SLC30A6 H2AC6 POU2F2 CCDC14 H4C7 ROMO1 KPNA7 RPIA RND2 RRAD NOL3 OR4C46 HERC2 OR2J3 CD79A ARMH3 TEKT4 BAG6 FHOD1 OGFOD2 PLXNB1 CHRNA6 ABHD14B TUSC2 ACAD10 HECTD4 G6PC1 PELI1 HCAR2 SEC24C COMMD3 RASSF1 P4HA1 KLHL27 SAPCD1 CDKN2C ABCF1 ADPRS H3C1 FGF5 RBPMS2 CNFN METAP1 ZKSCAN3 MCU COL11A2 CYP3A4 NELFE PSG9 MTCL2 ATP6V1D RNF135 RXRB ZNF607 MYL9 ARL6IP4 PRKRIP1 RANBP10 RING1 TRIM69 PARD6A VASH2 RABAC1 DAXX CNBD2 PUS7L CCDC17 MTRFR MRPS16 AGO4 CDC42SE2 MAPDA HOOK3 OMG POLR2J2 LZTFL1 EVI2A TTC39A BMP3 DRG1 ARL17A MYLK3 NME6 NDUFS3 FBN1 HLA-DPB1 RABGAP1L EVA1B TMEM145 PSMC2 ZKSCAN5 SKIDA1 MARCKSL1 ELP4 DUSP2 PRDX1 CERT1 CAPN3 MRPS18B SPINK8 GFOD2 MYOZ1 C20orf173 HPCA ZNF267 H2AC17 ATF6B POMGNT1 PRKG2 MAPT ORAI2 HGSNAT SACM1L FRYL TNF SPAST CXCR6 SPAG4 CSNK1G1 CKAP2 KHDRBS1 TTBK2 MSH5 ERGIC3 F2 SLC10A4 ADH4 ZNF688 PHKB AOC2 HVCN1 ALG10 NAA25 ADH5 CNTD1 CIAO2A LSM2 KANSL3 CPLANE1 LCMT2 MAGI3 ACMSD TRIP4 AKR1A1 UQCRH TRAPPC3 KCTD19 OR8K5 S1PR3 ARMC10 CHRM4 OXCT1 NSUN4 DNAJC2 PYCARD CLN5 VXN FBXL13 SLC9A5 OR2W1 HIP1R PHTF1 KBTBD4 OR8U3 ZSWIM8 SLC12A4 CCR9 DUT DNAJC9 AMBRA1 CTNNA3 CPNE1 PHF1 LRRC36 B3GALT4 NCK1 ZDHHC1 IRAK4 TAPBP NRN1L GDF5 CEP290 ZBTB22 ZMYM6 CFB CRCP LONP2 KTI12 OR4C45 RAPGEF6 ENKD1 ST13 BBS4 FBXO4 ATP5MF MANF TSLIG1 GPR52 TEKT2 ZFP30 OR8J3 USP54 RBM39 PARP6 COL8A2 POLR2J3 STARD7 KMT5A ORC6 TMEM54 NR1H3 DSN1 ARPC1A LRP4 PDAP1 CSPP1 CCR2 BCKDK MADD KPNA6 OGA LRRC37A2 OR8H3 OR2B3 ARHGAP27 HYAL2 KIFC1 PLEKHM1 OR2B6 CDH16 ARL4D PACSIN3 ZNF764 HSD17B8 B2M ZMYM4 H4C12 RNF40 CTDSPL2 ARL17B ZNF574 PTPMT1 FBXL15 ZSCAN9 SAMHD1 CENPP PPP3CB DNAJC12 APBA2 ZSCAN25 CCDC62 NCAPH NPM3 OR8J1 FUS VPS36 ZNF570 GOLM2 TMEM117 FNTA ASL OR5D18 EPB42 ORAI3 H2AC8 STRC IFT81 ZNF540 HSPA1A THRAP3 NFS1 OR5T3 PGBD1 LYPD4 OR5J2 FBXW12 PLEKHG4 PIF1 ERP29 PSG11 CKMT1B EXOC3L1 UGP2 PSG3 RAD9B CBFB NETO2 MIB1 OR14J1 CD177 OR2B2 LYRM7 SLA2 TXLNA RRP9 H2BC9 PAFAH1B3 MMACHC HDAC1 ZNF33A CIAO2B C1orf216 H2BC5 OTX1 SERINC4 DUOX2 CCR3 NBR1 PHAF1 FAAH PSG1 ZNF514 MCHR1 PSG5 TRIM43 ZNF768 ATG13 LY6G6C LRRC57 ARHGEF1 ALG11 PCCB SETD1A SYNPO2L PYDC1 CELF1 ARIH1 TP53TG3 TMEM208 IL20RB ZAR1 OR8H2 PLA2G12B DPY30 PSG2 OR5D16 R3HDM1 ZNF526 VWA7 H4C2 H1-5 SNRNP35 ADH1B CSNK2B TGM7 VPS39 IGH RASA4 TBCK ANXA7 BTRC TRIM51 ADPGK OR5M1 SGCB MAST2 PTCD1 PROM2 ALDH2 THAP11 ABHD16A FBXL8 GSK3A TMEM127 OR4A15 SPDYE2 C4A FBXL19 PRPF38A HCAR1 GOLGA8G CCNDBP1 ZNF37A RNF170 OR5L2 BTF3L4 APOM PHKG2 HSPA1L HYAL1 H4C13 YARS1 SNRPD1 C6orf47 LY6G6D COPS5 VPS13B SLC44A4 TMEM202 B3GNT9 BRAP DCTPP1 PPTC7 ZNF875 CCR1 ABCC11 VAT1 SYNGAP1 PRR3 CHRNB3 ASPN SLC6A8 ACY1 KRABD5 EVI2B MSS51 WHR1 DDB2 SHCBP1 ZKSCAN8 ADRA2B TNRC6B RBL1 FER1L5 SLC39A13 PRSS8 SHC3 H2BC14 MAL C16orf86 VPS29 RAB3GAP1 H2AC7 ANAPC7 IQCF3 DCDC2B RGL2 H3C6 NEURL3 PLA2G15 SLC6A20 DNAJC1 H4C3 GPN3 CPSF4 ZNF248 LY6G5B PHF20 BMI1 OR5V1 DOCK3 OR5M11 ZNF589 ZNF573 RC3H1 PHETA1 MATCAP1 PKM H2BC3 ITPRIPL1 CC2D1B SIRT1 RAPSN OR5T1 STK40 DDAH2 PSME3 KANSL1 TRIM48 OR12D2 PARP3 RAD54L2 RBM15B SECISBP2 ECD OR5T2 NUTF2 ITFG1 PPP2R3A CCDC28B RBM12 C1orf185 LST1 GBF1 MLLT10 LCK LRRC41 EHBP1 PCDH17 XCR1 PPP1CC BRCA1 PPM1D NDST2 AIF1 DNAJB7 TSPAN1 OR4C16 S100PBP OR4C13 SACK1C OR2AE1 OR10AG1 SLC25A46 ATP6V0D1 SH2B3 CENPL UTP14C DEDD2 RABGEF1 SUGT1 HYAL3 C10orf95 TLDC2 TMEM115 CHCT1 OR8K1 LMAN2L MYBPC3 NF1 PRR19 TPPP3 ZNF383 ZNF629 DHX16 HEMK1 LRRC66 OR5M10 NOLC1 PSG6 KIAA0319L RPL29 BECN1 CCRL2 SGK3 NCDN H2AC15 EIF4ENIF1 CCNT2 CELF6 RSBN1 VKORC1 HARBI1 ARID5A PSG8 TSSK3 KLHL20 CEACAM1 MAP1A OR5AS1 ZNF165 C6orf136 TUT4 STX4 LRRC17 OR5F1 CNMD NRDC CACYBP UBE2V2 CIC
